Paper: PMC7701070
Source: Rummagene, which extracts columns of genes from supplementary tables. Genes are given as human symbols even where the study used another organism, and not in the table's order.

Column: 40620_2020_Article_722.nxml--Gene_name
Caption: The primer sequences used are shown in Table **1**  Sequences of oligonucleotide primers used in this studyTLR4NF-κBMyD88MCP-1TNF-aIL-6ACTB
Genes (5): TLR4, TNF, ACTB, IL6, CCL2
